Source: Rummagene, which extracts columns of genes from supplementary tables. Genes are given as human symbols even where the study used another organism, and not in the table's order.

Genes (7): C2, C3, C4A, C5, C6, C7, C9
Column: ap5c00066_si_001.pdf-2-Unnamed_0

Genes (6): C12orf57, C2, C3, C5, C6, C7
Column: ap5c00066_si_001.pdf-5-Unnamed_0

Genes (6): C2, C3, C5, C6, C7, SUPT20H
Column: ap5c00066_si_001.pdf-6-Unnamed_0

Paper: PMC11959526
